Source: Rummagene, which extracts columns of genes from supplementary tables. Genes are given as human symbols even where the study used another organism, and not in the table's order.

Genes (1703): AADAT AARS2 AASS ABAT ABCA9 ABCB10 ABCB6 ABCB7 ABCB8 ABCC8 ABCD1 ABCD2 ABCD3 ABCE1 ABCF2 ABCG1 ABCG2 ABHD10 ABHD11 ABHD6 ABL1 ACAA1 ACAA2 ACACA ACACB ACAD10 ACAD11 ACAD8 ACAD9 ACADL ACADM ACADS ACADSB ACADVL ACAT1 ACAT2 ACBD3 ACCS ACLY ACO1 ACO2 ACOD1 ACOT11 ACOT13 ACOT2 ACOT7 ACOT9 ACP6 ACSBG2 ACSF2 ACSF3 ACSL1 ACSL3 ACSL4 ACSL5 ACSL6 ACSM1 ACSM2A ACSM2B ACSM3 ACSM4 ACSM5 ACSM6 ACSS1 ACSS2 ACSS3 ADAM28 ADAP2 ADCK1 ADCK2 ADCK5 ADCY10 ADH5 ADHFE1 ADPRS AFG1L AFG2A AFG3L2 AGAP2 AGK AGMAT AGPAT4 AGPAT5 AGPS AGTPBP1 AGXT AGXT2 AHCYL1 AIFM1 AIFM2 AIFM3 AIM2 AK2 AK3 AK4 AKAP1 AKAP10 AKAP8 AKR1B10 AKR1B15 AKR7A2 AKT1 ALAS1 ALAS2 ALDH18A1 ALDH1B1 ALDH1L1 ALDH1L2 ALDH2 ALDH3A2 ALDH4A1 ALDH5A1 ALDH6A1 ALDH7A1 ALDH9A1 ALKBH1 ALKBH3 ALKBH7 AMACR AMBRA1 AMT ANGEL2 ANK2 ANKRD37 ANKZF1 ANTKMT ANXA1 ANXA6 APEX1 APEX2 APH1A APOO APOOL ARAF ARF5 ARG1 ARG2 ARGLU1 ARL2 ARL2BP ARMC10 ARMCX1 ARMCX2 ARMCX3 ARMCX6 ARMS2 ARSB ASAH2 ASB9 ASPNAT ASS1 ATAD1 ATAD3A ATAD3B ATAD3C ATCAY ATF2 ATG13 ATG14 ATG4D ATG5 ATP23 ATP2A1 ATP5F1A ATP5F1B ATP5F1C ATP5F1D ATP5F1E ATP5IF1 ATP5MC1 ATP5MC2 ATP5MC3 ATP5ME ATP5MF ATP5MF-PTCD1 ATP5MG ATP5MGL ATP5MJ ATP5MK ATP5PB ATP5PD ATP5PF ATP5PO ATP7B ATPAF1 ATPAF2 ATPSCKMT ATXN3 ATXN3L AUH AURKAIP1 AZIN2 BAD BAG5 BAK1 BAX BBC3 BBOX1 BCAP31 BCAT1 BCAT2 BCKDHA BCKDHB BCKDK BCL2 BCL2A1 BCL2L1 BCL2L10 BCL2L11 BCL2L13 BCL2L2 BCLAF3 BCO2 BCS1L BDH1 BDNF BECN1 BID BIK BLID BLOC1S1 BLOC1S2 BMF BNIP1 BNIP3 BNIP3L BOK BOLA1 BOLA3 BPHL BRAF BRD8 BRI3BP BRINP3 BSG BTD C10orf67 C14orf119 C15orf61 C15orf62 C19orf12 C1QBP C2orf69 C5orf63 C6orf136 C8orf82 CA5A CA5B CABS1 CALM1 CALM3 CAMK2A CANX CAPN1 CAPN10 CAPN2 CAPRIN2 CARD19 CARS2 CASP14 CASP2 CASP3 CASP4 CASP8 CASP8AP2 CASP9 CASQ1 CAT CAVIN1 CBR3 CBR4 CCAR2 CCDC127 CCDC51 CCDC90B CCM2 CCN6 CCNB1 CCR7 CDK1 CDK5RAP1 CDS2 CEBPZOS CEND1 CEP85 CEP89 CERT1 CFAP410 CFAP91 CHCHD1 CHCHD10 CHCHD2 CHCHD3 CHCHD4 CHCHD5 CHCHD6 CHCHD7 CHDH CHPF CHPT1 CIAPIN1 CIDEA CISD1 CISD2 CISD3 CKMT1A CKMT1B CKMT2 CLIC1 CLIC4 CLN3 CLPB CLPP CLPX CLU CLYBL CMC1 CMC2 CMC4 CMPK2 CNP CNR1 COA1 COA3 COA4 COA5 COA6 COA7 COA8 COASY COMT COMTD1 COQ10A COQ10B COQ2 COQ3 COQ4 COQ5 COQ6 COQ7 COQ8A COQ8B COQ9 COX10 COX11 COX14 COX15 COX16 COX17 COX18 COX19 COX20 COX4I1 COX4I2 COX5A COX5B COX6A1 COX6A2 COX6B1 COX6B2 COX6C COX7A1 COX7A2 COX7A2L COX7B COX7B2 COX7C COX8A COX8C COXFA4 COXFA4L2 COXFA4L3 CPNE3 CPOX CPS1 CPT1A CPT1B CPT1C CPT2 CRAT CREB1 CREB3L4 CREBZF CRLS1 CROT CRY1 CRYAB CRYM CRYZ CS CSKMT CWC15 CYB5A CYB5B CYB5R1 CYB5R3 CYC1 CYCS CYP11A1 CYP11B1 CYP11B2 CYP1A1 CYP1B1 CYP24A1 CYP27A1 CYP27B1 CYP2D6 CYP2D7 CYP2E1 D2HGDH DAO DAOA DAP3 DARS2 DBI DBT DCAF8 DCAKD DCPS DCTPP1 DCXR DDAH2 DDIT4 DDX1 DDX21 DDX28 DDX3X DDX6 DECR1 DEGS1 DELE1 DEPP1 DGAT2 DGLUCY DGUOK DHFR DHFR2 DHODH DHRS1 DHRS2 DHRS4 DHRS7B DHTKD1 DHX30 DHX32 DHX36 DIABLO DIMT1 DISC1 DLAT DLD DLGAP5 DLST DMAC1 DMAC2 DMAC2L DMGDH DMPK DNA2 DNAJA1 DNAJA3 DNAJC11 DNAJC15 DNAJC19 DNAJC28 DNAJC30 DNAJC4 DNAJC5 DNLZ DNM1L DOK7 DTYMK DUS2 DUSP18 DUSP21 DUT DYNLL1 E2F1 EARS2 ECH1 ECHDC1 ECHDC2 ECHDC3 ECHS1 ECI1 ECI2 ECSIT EFHD1 EHHADH ELAC2 ELK1 ELK3 EMC8 ENDOG ENOSF1 ENY2 EPHA4 EPHX2 ERAL1 ERBB4 ERCC6L2 ERN1 ESR2 ETFA ETFB ETFBKMT ETFDH ETFRF1 ETHE1 ETNPPL EXD2 EXOG EYA2 FABP1 FADS1 FAHD1 FAHD2A FAM110B FAM124B FAM162A FAM185A FANCG FARS2 FASN FASTK FASTKD1 FASTKD2 FASTKD3 FASTKD4 FASTKD5 FATE1 FBXL4 FBXO7 FBXW7 FDPS FDX1 FDX2 FDXR FECH FEN1 FGR FH FHIT FIBP FIS1 FKBP10 FKBP4 FKBP8 FLAD1 FLVCR1 FMC1 FOXO1 FOXO3 FOXRED1 FPGS FTH1 FTMT FUNDC1 FUNDC2 FXN FYN FZD9 G0S2 GABARAPL1 GADD45GIP1 GARS1 GATB GATC GATD3 GATM GBF1 GCAT GCDH GCK GCKR GCSH GDAP1 GFER GFM1 GFM2 GHITM GIMAP5 GIMAP8 GJA1 GK GK2 GK5 GLDC GLOD4 GLRX2 GLRX5 GLS GLS2 GLUD1 GLUD2 GLUL GLYAT GLYATL1 GLYATL1B GLYATL2 GLYATL3 GLYCTK GNPAT GNRH1 GOLPH3 GOT2 GPAM GPAT2 GPD2 GPER1 GPN1 GPS2 GPT2 GPX1 GPX4 GRAMD4 GRHPR GRPEL1 GRPEL2 GRSF1 GSDMC GSK3A GSK3B GSR GSTK1 GSTP1 GSTZ1 GTF3C4 GTPBP10 GTPBP3 GTPBP6 GTPBP8 GUF1 GUK1 GZMB HACD3 HADH HADHA HADHB HAGH HAO2 HAP1 HARS1 HARS2 HAUS3 HAX1 HCCS HCLS1 HDHD3 HDHD5 HEATR1 HEBP1 HEBP2 HEMK1 HIBADH HIBCH HIF3A HIGD1A HIGD2A HINT1 HINT2 HINT3 HIP1R HIVEP1 HJURP HK1 HK2 HKDC1 HLCS HMGCL HMGCS2 HOGA1 HOXB9 HPDL HRK HS1BP3 HSCB HSD17B10 HSD17B4 HSD17B8 HSD3B1 HSD3B2 HSDL1 HSDL2 HSP90AB1 HSPA1A HSPA1B HSPA5 HSPA9 HSPD1 HSPE1 HTATIP2 HTD2 HTRA2 HYKK IARS2 IBA57 IDE IDH1 IDH2 IDH3A IDH3B IDH3G IDI1 IFI27 IFI27L1 IFI27L2 IFI6 IFIT3 IKBKE ILF3 IMMP1L IMMP2L IMMT IQCN IREB2 IRGM ISCA1 ISCA2 ISCU ISOC2 IVD JARID2 JTB KANK2 KARS1 KCNJ11 KCNJ8 KGD4 KIF1B KIFBP KLC2 KLK6 KMO KRAS KYAT1 KYAT3 KYNU L2HGDH LACTB LACTB2 LAP3 LARS2 LDHAL6B LDHB LDHD LETM1 LETM2 LETMD1 LGALS12 LGALS3 LIAS LIG1 LIG3 LIPF LIPT1 LIPT2 LOC102724023 LONP1 LPIN1 LRPPRC LRRC10 LRRC59 LRRK1 LRRK2 LYN LYPLA1 LYPLAL1 LYRM1 LYRM2 LYRM4 LYRM7 LYRM9 MACC1 MACROD1 MAFF MAIP1 MALSU1 MAOA MAOB MAP1LC3B MAP2K1 MAP2K2 MAPK1 MAPK10 MAPK12 MAPK14 MAPK3 MAPK8 MAPK8IP1 MAPK9 MAPT MARCHF5 MARK2 MARS2 MAVS MBOAT7 MCAT MCCC1 MCCC2 MCCD1 MCEE MCL1 MCRIP2 MCU MCUB MCUR1 MDH2 ME1 ME2 ME3 MECP2 MECR METAP1D METTL15 METTL17 METTL4 METTL5 METTL8 MFF MFN1 MFN2 MGARP MGME1 MGST1 MGST3 MICOS10 MICOS13 MICU1 MICU2 MICU3 MIEF1 MIEF2 MIGA1 MIGA2 MIMS1 MIMS2 MIPEP MISO1 MIX23 MLXIP MLYCD MMAA MMAB MMADHC MMP2 MMUT MOAP1 MOBP MOCS1 MPC1 MPC1L MPC2 MPG MPST MPV17 MPV17L MPV17L2 MRM1 MRM2 MRM3 MRPL1 MRPL10 MRPL11 MRPL12 MRPL13 MRPL14 MRPL15 MRPL16 MRPL17 MRPL18 MRPL19 MRPL2 MRPL20 MRPL21 MRPL22 MRPL23 MRPL24 MRPL27 MRPL28 MRPL3 MRPL30 MRPL32 MRPL33 MRPL34 MRPL35 MRPL36 MRPL37 MRPL38 MRPL39 MRPL4 MRPL40 MRPL41 MRPL42 MRPL43 MRPL44 MRPL45 MRPL46 MRPL47 MRPL48 MRPL49 MRPL50 MRPL51 MRPL52 MRPL53 MRPL54 MRPL55 MRPL57 MRPL58 MRPL9 MRPS10 MRPS11 MRPS12 MRPS14 MRPS15 MRPS16 MRPS17 MRPS18A MRPS18B MRPS18C MRPS2 MRPS21 MRPS22 MRPS23 MRPS24 MRPS25 MRPS26 MRPS27 MRPS28 MRPS30 MRPS31 MRPS33 MRPS34 MRPS35 MRPS5 MRPS6 MRPS7 MRPS9 MRRF MRS2 MSRA MSRB2 MSRB3 MSTO1 MT-ATP6 MT-ATP8 MT-CO1 MT-CO2 MT-CO3 MT-CYB MT-ND1 MT-ND2 MT-ND3 MT-ND4 MT-ND4L MT-ND5 MT-ND6 MT3 MTARC1 MTARC2 MTCH1 MTCH2 MTERF1 MTERF2 MTERF3 MTERF4 MTFMT MTFP1 MTFR1 MTFR1L MTFR2 MTG1 MTG2 MTHFD1 MTHFD1L MTHFD2 MTHFD2L MTHFS MTIF2 MTIF3 MTLN MTO1 MTOR MTPAP MTRES1 MTRF1 MTRF1L MTRFR MTUS1 MTX1 MTX2 MTX3 MUL1 MUTYH MX1 MX2 MXD1 MYCBP MYG1 MYL10 MYO19 MYOC MYOM2 NACC2 NADK2 NAGS NAIF1 NAPG NARS2 NAXD NAXE NBR1 NCBP1 NCSTN NDFIP2 NDRG4 NDUFA1 NDUFA10 NDUFA11 NDUFA12 NDUFA13 NDUFA2 NDUFA3 NDUFA5 NDUFA6 NDUFA7 NDUFA8 NDUFA9 NDUFAB1 NDUFAF1 NDUFAF2 NDUFAF3 NDUFAF4 NDUFAF5 NDUFAF6 NDUFAF7 NDUFAF8 NDUFB1 NDUFB10 NDUFB11 NDUFB2 NDUFB3 NDUFB4 NDUFB5 NDUFB6 NDUFB7 NDUFB8 NDUFB9 NDUFC1 NDUFC2 NDUFC2-KCTD14 NDUFS1 NDUFS2 NDUFS3 NDUFS4 NDUFS5 NDUFS6 NDUFS7 NDUFS8 NDUFV1 NDUFV2 NDUFV3 NEU4 NFKB1 NFS1 NFU1 NGB NGDN NGRN NIF3L1 NIPSNAP1 NIPSNAP2 NIPSNAP3A NIPSNAP3B NIT1 NIT2 NKTR NLN NLRP5 NLRX1 NME1 NME2 NME3 NME4 NME6 NMNAT3 NMT1 NNT NOA1 NOC3L NOCT NOD2 NOL6 NOL7 NOS1 NOS1AP NOX4 NR3C1 NRDC NRGN NSUN2 NSUN3 NSUN4 NT5DC2 NT5DC3 NT5M NTHL1 NTSR1 NUBPL NUDT1 NUDT13 NUDT19 NUDT2 NUDT5 NUDT6 NUDT8 NUDT9 OAT OCIAD1 OCIAD2 OGDH OGDHL OGG1 OGT OLFM4 OMA1 OPA1 OPA3 OSBPL1A OSGEPL1 OTC OXA1L OXCT1 OXCT2 OXLD1 OXNAD1 OXR1 OXSM P2RY1 P2RY12 P4HA1 PABPC5 PACS2 PAICS PAK5 PAM16 PANK2 PARG PARK7 PARL PARP1 PARP9 PARS2 PC PCBD2 PCCA PCCB PCF11 PCK1 PCK2 PDE12 PDE2A PDF PDHA1 PDHA2 PDHB PDHX PDK1 PDK2 PDK3 PDK4 PDP1 PDP2 PDPR PDSS1 PDSS2 PDZD8 PEBP1 PECR PEMT PERP PET100 PET117 PEX11B PFDN2 PFDN4 PGAM5 PGR PGS1 PHB1 PHB2 PHYH PHYKPL PI4K2A PI4KB PICK1 PIF1 PIGBOS1 PIN1 PIN4 PINK1 PISD PITRM1 PKM PLA2G4A PLA2G4B PLA2G6 PLD6 PLEKHN1 PLGRKT PLIN5 PLN PLPBP PLSCR3 PMAIP1 PMPCA PMPCB PNKD PNKP PNPLA4 PNPLA7 PNPLA8 PNPO PNPT1 POLB POLD4 POLDIP2 POLG POLG2 POLQ POLR1G POLRMT PON2 POR POU5F1 POU5F1B PPA2 PPARGC1A PPARGC1B PPIF PPL PPM1E PPM1K PPOX PPP1CC PPP1R13B PPP1R15A PPP2CA PPP2R1A PPP2R2B PPP3CA PPP3CC PPP3R1 PPP6C PPTC7 PRDX2 PRDX3 PRDX4 PRDX5 PRDX6 PRELID1 PRELID2 PRELID3A PRELID3B PREPL PRIMPOL PRKACA PRKCA PRKCE PRKN PRODH PRODH2 PRORP PRSS35 PRXL2A PSEN1 PSENEN PTCD1 PTCD2 PTCD3 PTEN PTGES PTGES2 PTGR3 PTPMT1 PTPN11 PTRH1 PTRH2 PTS PUS1 PUSL1 PXMP2 PXMP4 PYCARD PYCR1 PYCR2 PYURF QDPR QRSL1 QTRT1 QTRT2 RAB11FIP5 RAB24 RAB29 RAB32 RAB38 RAB40AL RAB5IF RACK1 RAD51 RAD51C RAF1 RAI1 RANBP2 RAP1GDS1 RARS2 RBFA RCC1L RDH13 RDH14 RECQL4 REEP1 REXO2 RFK RGS2 RHBDD1 RHOT1 RHOT2 RIDA RIPK1 RIPK3 RMDN1 RMDN3 RMND1 RNASEH1 RNASEL RNF144B RNF185 RNF5 ROMO1 RPIA RPS27A RPS3 RPS6KA6 RPS6KB1 RPUSD3 RPUSD4 RRM2B RSAD1 RSAD2 RTL10 RTN4IP1 RUMY1 S1PR4 SACS SAMM50 SARDH SARM1 SARS2 SCCPDH SCO1 SCO2 SCP2 SDHA SDHAF1 SDHAF2 SDHAF3 SDHAF4 SDHB SDHC SDHD SDR39U1 SDS SDSL SECISBP2 SELENOO SEPTIN4 SERAC1 SERHL2 SESN2 SETD9 SFN SFXN1 SFXN2 SFXN3 SFXN4 SFXN5 SGK1 SH3BP5 SH3GLB1 SHC1 SHMT2 SIAH3 SIRT1 SIRT2 SIRT3 SIRT4 SIRT5 SLC11A2 SLC22A4 SLC25A1 SLC25A10 SLC25A11 SLC25A12 SLC25A13 SLC25A14 SLC25A15 SLC25A16 SLC25A18 SLC25A19 SLC25A2 SLC25A20 SLC25A21 SLC25A22 SLC25A23 SLC25A24 SLC25A25 SLC25A26 SLC25A27 SLC25A28 SLC25A29 SLC25A3 SLC25A30 SLC25A31 SLC25A32 SLC25A33 SLC25A34 SLC25A35 SLC25A36 SLC25A37 SLC25A38 SLC25A39 SLC25A4 SLC25A40 SLC25A41 SLC25A42 SLC25A43 SLC25A44 SLC25A45 SLC25A46 SLC25A47 SLC25A48 SLC25A5 SLC25A51 SLC25A52 SLC25A53 SLC25A6 SLC27A1 SLC27A3 SLC30A9 SLC35F6 SLC44A1 SLC8A1 SLC8A3 SLC8B1 SLC9A1 SLC9B2 SLIRP SLIT3 SMCP SMDT1 SMIM20 SMIM8 SMURF1 SNAP29 SNCA SND1 SNN SNPH SOD1 SOD2 SORD SOX10 SOX4 SP140 SPART SPATA18 SPATA19 SPATA20 SPG7 SPHK2 SPHKAP SPIRE1 SPNS1 SPR SPRYD4 SPTLC2 SQOR SQSTM1 SRC SREBF2 SRI SSBP1 STAP1 STAR STARD13 STARD3 STARD7 STAT3 STING1 STK11 STMP1 STOM STOML2 STPG1 STX17 STXBP1 STYXL1 SUCLA2 SUCLG1 SUCLG2 SUGCT SUOX SUPV3L1 SURF1 SYNE2 SYNJ2BP TACO1 TAMM41 TARS2 TAT TCAIM TCHP TDRD7 TDRKH TEFM TERT TFAM TFAP2C TFAP4 TFB1M TFB2M TFCP2L1 TFDP1 TFDP2 TGM2 TH THEM4 THEM5 THG1L THNSL1 TICAM1 TIGAR TIMCC TIMM10 TIMM10B TIMM13 TIMM17A TIMM17B TIMM21 TIMM22 TIMM23 TIMM23B TIMM29 TIMM44 TIMM50 TIMM8A TIMM8B TIMM9 TIMMDC1 TK2 TMBIM6 TMEM102 TMEM11 TMEM126A TMEM126B TMEM135 TMEM143 TMEM14A TMEM14C TMEM177 TMEM186 TMEM205 TMEM65 TMEM70 TMEM71 TMEM8B TMLHE TNFRSF1A TNRC18 TOMM20 TOMM20L TOMM22 TOMM34 TOMM40 TOMM40L TOMM5 TOMM6 TOMM7 TOMM70 TOP1MT TOP3A TP53 TP53AIP1 TP53BP2 TP63 TP73 TPPP TRAF3 TRAK1 TRAK2 TRAP1 TRIAP1 TRIM14 TRIM31 TRIM39 TRIT1 TRMT1 TRMT10C TRMT2B TRMT5 TRMT61B TRMU TRNT1 TRPV1 TRUB1 TRUB2 TSFM TSPO TSPOAP1 TST TSTD1 TTC19 TUFM TUSC2 TUSC3 TWNK TXN2 TXNIP TXNRD1 TXNRD2 TXNRD3 TYMS UBA1 UBA52 UBB UBC UBIAD1 UCHL5 UCP1 UCP2 UCP3 ULK1 UNG UQCC1 UQCC2 UQCC3 UQCC4 UQCR10 UQCR11 UQCRB UQCRC1 UQCRC2 UQCRFS1 UQCRH UQCRHL UQCRQ URI1 UROS USP15 USP30 USP48 VAMP1 VARS2 VASN VAT1 VDAC1 VDAC2 VDAC3 VHL VPS13C VPS13D VPS35 VRK2 VWA8 WARS2 WASF1 WDR26 WDR81 WDR93 WWOX XAF1 XPC XPNPEP3 XRCC3 YARS2 YBEY YJEFN3 YKT6 YME1L1 YRDC YWHAB YWHAE YWHAG YWHAH YWHAQ YWHAZ ZBTB6 ZDHHC8 ZFYVE1 ZMIZ2 ZNF205 ZNF217
Column: Table1.xlsx-Total_MTRGs-mitochondrial-related_genes

Genes (13): ABCB6 ATP5PD BCKDK COQ7 COX4I1 COX6B2 NDUFC2-KCTD14 PET100 RAB32 TIMM10B TIMM23 TOMM6 TSFM
Column: Table1.xlsx-GO_geneset-Genes

Genes (15): ATP5MG ATPSCKMT COX6A1 DBT PARK7 PDZD8 PET100 PPIF TAMM41 TIMM10 TIMM13 TIMM23 TIMM23B TOMM40 TOMM6
Column: Table1.xlsx-GO_geneset-Unnamed_2

Genes (20): ABCB6 ACSL4 ATP5MGL BCKDHA COX6A2 CPT1A LRPPRC LYN MTX2 NDUFA11 NDUFC2-KCTD14 OPA1 PET100 TIMM10 TIMM17B TIMM22 TIMM23 TIMM23B TOMM20L TOMM6
Column: Table1.xlsx-GO_geneset-Unnamed_3

Genes (19): AGK ATG14 BCKDHB COQ6 FUNDC1 MT-ATP8 MT-CO1 NDUFC2-KCTD14 NDUFS7 OPA1 PLA2G4B SAMM50 TIMM17A TIMM17B TIMM23 TIMM23B TIMM9 TOMM5 TRAP1
Column: Table1.xlsx-GO_geneset-Unnamed_4

Genes (21): AASS ATP5PB BCL2L10 COXFA4 DMPK DNAJC19 KGD4 MT-ND1 MTX3 NDUFC2-KCTD14 PAM16 PPIF RAB38 STAR SUCLG2 TIMM17A TIMM17B TIMM23B TIMM29 TIMM8B TOMM7
Column: Table1.xlsx-GO_geneset-Unnamed_5

Genes (17): ABCB6 AFG3L2 ATP5MC1 BCL2L11 COQ4 COXFA4L2 DHRS2 GRPEL2 KGD4 MICU1 MT-ND2 PPIF SLC8B1 TIMM17B TOMM20L TOMM22 ZFYVE1
Column: Table1.xlsx-GO_geneset-Unnamed_6

Genes (15): ATP5MC2 COQ3 FIS1 IMMT MICU1 MRPS31 MT-ND3 PINK1 ROMO1 STX17 TIMM17A TIMM23B TOMM5 TOMM6 UQCRC2
Column: Table1.xlsx-GO_geneset-Unnamed_7

Genes (16): ARMCX3 ATP5MC3 CMC4 COQ8A MBOAT7 MICOS13 MT-ND4 MTX1 PPIF RIDA TIMM10 TIMM17A TIMM17B TOMM40 TOMM40L UQCRFS1
Column: Table1.xlsx-GO_geneset-Unnamed_8

Genes (17): AFG3L2 ATP5ME ATP5PD BCKDK CANX COQ7 COX11 COXFA4L3 DUSP21 GDAP1 GLYAT GLYATL1B MT-ND4L TIMM21 TIMM23 TOMM20 TOMM7
Column: Table1.xlsx-GO_geneset-Unnamed_9

Genes (17): ANKZF1 APOOL ATP5MG ATP5PF BCKDK CEBPZOS COX4I2 DNAJC15 IMMT MICU1 MT-ND5 NDUFAF5 RHOT1 SERAC1 TIMM17B TIMM23 TOMM70
Column: Table1.xlsx-GO_geneset-Unnamed_10

Genes (16): AFG3L2 ATP5MF COQ8B COX5A FATE1 MFN1 MICOS13 MICU1 MTLN NDUFA1 NDUFC2-KCTD14 PET117 SLC25A6 SYNJ2BP TIMM17A WARS2
Column: Table1.xlsx-GO_geneset-Unnamed_11

Genes (13): ABCB6 ACAA2 ATG5 CNR1 DNAJC11 ETFDH IMMT MFN1 NDUFA2 NOA1 PAM16 TIMM17A TOMM40
Column: Table1.xlsx-GO_geneset-Unnamed_12

Genes (14): ATP5PD BAK1 CEBPZOS COQ5 COX11 DNM1L GRPEL1 NDUFA3 PARK7 PISD TIMM44 TOMM20 TOMM22 TOMM40
Column: Table1.xlsx-GO_geneset-Unnamed_13

Genes (12): ABCF2 ATP23 ATP5PD COXFA4 CPT1A MICOS13 MPC2 MRPL28 NDUFC2-KCTD14 PINK1 PITRM1 TIMM50
Column: Table1.xlsx-GO_geneset-Unnamed_14

Genes (10): ABCB6 APOOL ATP5MG COQ2 COX17 FUNDC2 MRPL28 NDUFA11 NDUFA5 TOMM40L
Column: Table1.xlsx-GO_geneset-Unnamed_15

Genes (10): BNIP3 COX18 DNAJC19 DNM1L FUNDC1 MTX2 NDUFA6 TIMM23B TOMM20 TXNRD2
Column: Table1.xlsx-GO_geneset-Unnamed_16

Genes (12): ABCF2 AFG3L2 CLPX COA3 COX4I1 DMPK MTHFS MUL1 NDUFA7 PPIF TOMM70 TSFM
Column: Table1.xlsx-GO_geneset-Unnamed_17

Genes (11): COX17 COX6A1 FARS2 IMMT MGARP MPC1L MRPS30 MTLN NDUFA8 PPIF TRAP1
Column: Table1.xlsx-GO_geneset-Unnamed_18

Genes (11): AFG3L2 CHCHD10 COX6A2 ETFDH LRPPRC MTHFD2 NDUFA9 PARK7 RHOT2 SLC25A13 TIMM23B
Column: Table1.xlsx-GO_geneset-Unnamed_19

Genes (11): ABCB10 CERT1 CLPX GRPEL2 IMMT LRRK2 MICOS10 NDUFA10 SLC25A15 TOMM20 TRAP1
Column: Table1.xlsx-GO_geneset-Unnamed_20

Genes (11): AASS COQ7 COX6B2 ME3 MFN2 MRPL3 MT-CYB NDUFAB1 PISD PYURF SDHAF4
Column: Table1.xlsx-GO_geneset-Unnamed_21

Genes (10): APOOL MICOS13 MPC2 MRPS30 MRPS31 NDUFB1 OXA1L PARK7 SLC25A13 TSFM
Column: Table1.xlsx-GO_geneset-Unnamed_22

Genes (10): COQ2 COX16 FASTK MALSU1 NDUFA11 NDUFB2 PPIF ROMO1 SLC25A15 TIMM17B
Column: Table1.xlsx-GO_geneset-Unnamed_23

Genes (10): CNR1 COX18 CYC1 DHRS2 LRPPRC MICU1 MPC1 MRPL53 NDUFB3 PRDX3
Column: Table1.xlsx-GO_geneset-Unnamed_24

Genes (10): ACOT2 COA3 COQ7 DNAJC19 IMMP1L MRPL54 NDUFB4 PEMT SLC25A3 TRAP1
Column: Table1.xlsx-GO_geneset-Unnamed_25

Genes (10): BCAP31 CHCHD1 CHCHD3 HTD2 MICU2 MRPS31 NDUFB5 SLC25A4 TAMM41 TIMM17A
Column: Table1.xlsx-GO_geneset-Unnamed_26

Genes (10): AASS COX4I1 LIAS MPC1L MRPL52 NDUFB6 PPOX TIMM10B TIMM17B TOMM40
Column: Table1.xlsx-GO_geneset-Unnamed_27

Genes (10): COX6A1 HAX1 HIBADH MCUB MRPL10 NDUFB7 RIDA SLC25A13 TIMM10 TOMM20L
Column: Table1.xlsx-GO_geneset-Unnamed_28

Genes (10): ATP5MGL CHCHD10 COX6A2 DNAJC11 GLYAT MICOS13 MRPL3 NDUFB8 SLC25A15 TIMM44
Column: Table1.xlsx-GO_geneset-Unnamed_29

Genes (10): ATP5PD ATPSCKMT BCKDK COA1 MICOS10 NDUFA11 NDUFB9 NME6 POLG2 UQCRQ
Column: Table1.xlsx-GO_geneset-Unnamed_30

Genes (10): AGK CA5B DHRS2 GRPEL2 MRPL55 MT-CYB NDUFB10 TIMM21 VAT1 WARS2
Column: Table1.xlsx-GO_geneset-Unnamed_31

Genes (10): COQ7 COX7A1 DNAJC15 FDX2 MICU1 MRPL28 MTERF4 NDUFC1 OXA1L SLC25A19
Column: Table1.xlsx-GO_geneset-Unnamed_32

Genes (10): COX7A2 DNAJC19 FIS1 HOGA1 MRPS31 NDUFC2 PEMT SCO1 SLC25A6 TXNIP
Column: Table1.xlsx-GO_geneset-Unnamed_33

Genes (9): ATP5MG COX16 COX4I1 MCUR1 NDUFS1 PARK7 TIMM17A TIMM17B UQCR10
Column: Table1.xlsx-GO_geneset-Unnamed_34

Genes (10): ACAA2 ARMCX3 COX6A1 COX7B MALSU1 NDUFS2 PRELID3A RIDA SPG7 TIMM22
Column: Table1.xlsx-GO_geneset-Unnamed_35

Genes (10): ACSM1 COX6A2 GLYAT MPC1 MTX2 NDUFS3 NDUFS7 SDHAF4 TOMM40 UQCC3
Column: Table1.xlsx-GO_geneset-Unnamed_36

Genes (9): AKAP8 APOO CHCHD10 COX11 GRPEL2 HAX1 NDUFV1 SLC25A3 TOP1MT
Column: Table1.xlsx-GO_geneset-Unnamed_37

Genes (9): COX15 GDAP1 L2HGDH LOC102724023 MRPL53 NDUFS4 SDHAF4 TIMM44 YME1L1
Column: Table1.xlsx-GO_geneset-Unnamed_38

Genes (10): APOOL ATP5PD BCKDK CHCHD3 CLPX CPT1A MRPL54 NDUFS5 TMEM177 UQCRHL
Column: Table1.xlsx-GO_geneset-Unnamed_39

Genes (10): APOOL CHCHD6 EMC8 MICOS10 MRPS30 NDUFS6 ROMO1 THEM4 TMEM70 VAT1
Column: Table1.xlsx-GO_geneset-Unnamed_40

Genes (10): AFG3L2 CHCHD1 CYC1 FUNDC1 MT-ATP6 NDUFS8 PITRM1 PPOX TMEM11 WARS2
Column: Table1.xlsx-GO_geneset-Unnamed_41

Genes (10): DBT LRRK2 MCU MCUB MICU1 MRPL28 MT-ATP8 NDUFV2 ROMO1 TOMM34
Column: Table1.xlsx-GO_geneset-Unnamed_42

Genes (10): CYC1 DLAT MRPL52 MT-CO1 NDUFV3 RACK1 RHOT1 SMDT1 TXNRD2 UQCR11
Column: Table1.xlsx-GO_geneset-Unnamed_43

Genes (10): COX7B2 DNA2 ISCA2 MT-CYB MTHFS NDUFA13 PEMT RAB32 SFXN1 SYNJ2BP
Column: Table1.xlsx-GO_geneset-Unnamed_44

Genes (10): DMPK HYKK IMMP1L IMMT MFN1 MT-ND1 NDUFAF1 SCO2 TIMM17A TXNIP
Column: Table1.xlsx-GO_geneset-Unnamed_45

Genes (9): ACAA2 ACSM2A ATP5MG DNAJC11 IMMP1L MRPL21 MT-ND2 NDUFB11 SLC27A3
Column: Table1.xlsx-GO_geneset-Unnamed_46

Genes (9): ABCB8 COA1 DMAC2 EARS2 MICU2 MT-ND3 MTLN PRELID3A TOMM40
Column: Table1.xlsx-GO_geneset-Unnamed_47

Genes (9): AGK ECI2 ETFDH FOXRED1 MRPL10 MRPL3 MRPS27 MT-ND4 MTX2
Column: Table1.xlsx-GO_geneset-Unnamed_48

Genes (9): FARS2 HAX1 MFF MICU2 MT-ND4L NAXE NDUFA12 PMPCA RDH13
Column: Table1.xlsx-GO_geneset-Unnamed_49

Genes (8): BAK1 MRPL55 MT-ND5 PARK7 SAMM50 SARM1 TIMM44 WDR93
Column: Table1.xlsx-GO_geneset-Unnamed_50

Genes (9): ABCB10 ATP5PD MTERF4 MTG2 NDUFA1 PHB2 SLC25A19 SNCA YME1L1
Column: Table1.xlsx-GO_geneset-Unnamed_51

Genes (9): DMAC1 DNAJC19 MTHFD2 NDUFA2 NNT SCO1 SLC25A25 TIMM10B VAT1
Column: Table1.xlsx-GO_geneset-Unnamed_52

Genes (8): BID CIDEA CLPX NADK2 NDUFA3 PISD PITRM1 TIMM13
Column: Table1.xlsx-GO_geneset-Unnamed_53

Genes (8): COXFA4 GRPEL2 MCUR1 ME3 OLFM4 PTPMT1 SAMM50 TIMM10
Column: Table1.xlsx-GO_geneset-Unnamed_54

Genes (8): MPC2 MRPL28 MRPS30 NDUFA5 OMA1 PINK1 SDHAF4 TIMM9
Column: Table1.xlsx-GO_geneset-Unnamed_55

Genes (8): CPS1 FASTK FUNDC2 NDUFA6 SLC25A26 TIMM10B TIMM8B TXNRD2
Column: Table1.xlsx-GO_geneset-Unnamed_56

Genes (8): ADHFE1 BNIP3 CKMT1B MRPL46 MTHFS NDUFA7 PRDX3 TIMM10
Column: Table1.xlsx-GO_geneset-Unnamed_57

Genes (7): AFG3L2 ATP5MGL CKMT2 CREB1 NDUFA8 SPG7 TXNIP
Column: Table1.xlsx-GO_geneset-Unnamed_58

Genes (7): ATP5MG MIMS2 NDUFA9 PABPC5 TOMM34 UQCC3 UQCRQ
Column: Table1.xlsx-GO_geneset-Unnamed_59

Genes (8): ACOT2 ACSM6 APOO COQ2 COX20 MRPS28 NDUFA10 PRELID3A
Column: Table1.xlsx-GO_geneset-Unnamed_60

Genes (8): COX18 CS HTD2 MRPL53 MRPS18B MTX2 MUL1 NDUFAB1
Column: Table1.xlsx-GO_geneset-Unnamed_61

Genes (8): COA3 L2HGDH MRPL42 MRPL54 NDUFB1 PPM1K UQCR11 YKT6
Column: Table1.xlsx-GO_geneset-Unnamed_62

Genes (8): CYP11A1 FARS2 MRPL13 NDUFB2 RAB32 SLC8B1 THEM4 TIMM21
Column: Table1.xlsx-GO_geneset-Unnamed_63

Genes (7): CHCHD1 CYP27A1 IMMT MRPL18 NDUFB3 SLC25A4 TMEM177
Column: Table1.xlsx-GO_geneset-Unnamed_64

Genes (8): ALDH1L2 CHCHD6 DNAJC15 MRPL15 NDUFB4 SFXN2 SLC27A3 YME1L1
Column: Table1.xlsx-GO_geneset-Unnamed_65

Genes (8): CLU LIAS MGARP NAGS NDUFB5 RAI1 SLC25A6 TIMM21
Column: Table1.xlsx-GO_geneset-Unnamed_66

Genes (8): DBT HIBADH MRPL22 NDUFB6 SFXN4 TMEM11 UQCR10 ZBTB6
Column: Table1.xlsx-GO_geneset-Unnamed_67

Genes (8): ABCB8 DNAJC15 ECI1 LRRK2 MTHFD2 NDUFB7 RHOT2 TIMM22
Column: Table1.xlsx-GO_geneset-Unnamed_68

Genes (8): CLPX DECR1 MCU MRPL3 MRPL52 MTX3 NDUFB8 SLC25A6
Column: Table1.xlsx-GO_geneset-Unnamed_69

Genes (8): MMAA MPC1L NDUFB9 POLG2 POLR1G SLC25A29 SMDT1 UQCR10
Column: Table1.xlsx-GO_geneset-Unnamed_70

Genes (8): ADAM28 CA5B DGUOK MRPL10 NDUFB10 NDUFS7 SFXN1 TIMM22
Column: Table1.xlsx-GO_geneset-Unnamed_71

Genes (8): DLAT HSD17B10 ME3 MIEF2 NDUFC1 RDH13 TOMM20 TOMM20L
Column: Table1.xlsx-GO_geneset-Unnamed_72

Genes (8): CHCHD10 COX6B2 DLD FDX2 HADHA MFN2 MRPS30 NDUFC2
Column: Table1.xlsx-GO_geneset-Unnamed_73

Genes (8): DLST HOGA1 MICOS13 MRPL58 NDUFS1 PPARGC1A SCO2 TOMM5
Column: Table1.xlsx-GO_geneset-Unnamed_74

Genes (7): CPT1C JTB LYN MTX3 NDUFS2 PARK7 SARDH
Column: Table1.xlsx-GO_geneset-Unnamed_75

Genes (6): DHRS4 DNA2 NDUFA11 NDUFS3 NDUFS7 PHB2
Column: Table1.xlsx-GO_geneset-Unnamed_76

Genes (7): ABAT BRD8 CNP NDUFV1 NSUN4 SLC25A25 UQCRHL
Column: Table1.xlsx-GO_geneset-Unnamed_77

Genes (7): CIDEA CNR1 DTYMK FASTK MICOS10 NDUFS4 TOMM20L
Column: Table1.xlsx-GO_geneset-Unnamed_78

Genes (7): AGXT CHCHD10 MRPL55 MT-ATP6 NDUFS5 PRDX3 PTPMT1
Column: Table1.xlsx-GO_geneset-Unnamed_79

Genes (7): AFG3L2 DNAJC19 ECHS1 MT-ATP8 NDUFS6 OMA1 TOMM5
Column: Table1.xlsx-GO_geneset-Unnamed_80

Genes (6): ACSF3 CHCHD4 MT-CO1 NDUFS8 SLC25A26 STARD3
Column: Table1.xlsx-GO_geneset-Unnamed_81

Genes (7): IBA57 MALSU1 MT-CYB NDUFV2 TAMM41 TOMM34 UQCRHL
Column: Table1.xlsx-GO_geneset-Unnamed_82

Genes (7): ACOT2 CKMT1B DHFR2 MICOS10 MT-ND1 NDUFV3 SPATA18
Column: Table1.xlsx-GO_geneset-Unnamed_83

Genes (7): ATP5F1A CKMT2 COX4I1 HTD2 MT-ATP6 MT-ND2 PDE12
Column: Table1.xlsx-GO_geneset-Unnamed_84

Genes (7): ATP5F1B COX5B MIMS2 MT-ATP8 MT-ND3 PRIMPOL YWHAQ
Column: Table1.xlsx-GO_geneset-Unnamed_85

Genes (7): AK4 ATP5F1C COX20 MT-CO1 MT-ND4 SLC9B2 UQCR11
Column: Table1.xlsx-GO_geneset-Unnamed_86

Genes (7): ACSM1 COX6A1 ERBB4 MT-CYB MT-ND4L PAM16 RAB32
Column: Table1.xlsx-GO_geneset-Unnamed_87

Genes (7): COX6A2 ETFA IMMT MT-ND1 MT-ND5 NDUFA13 TOP1MT
Column: Table1.xlsx-GO_geneset-Unnamed_88

Genes (7): COX6B1 ETFB MRPL53 MT-ND2 MTX1 NDUFAF1 SDS
Column: Table1.xlsx-GO_geneset-Unnamed_89

Genes (7): ALAS1 ATP5F1D ATPSCKMT MRPL54 MT-ND3 NDUFA1 SLC27A3
Column: Table1.xlsx-GO_geneset-Unnamed_90

Genes (7): ATP5F1E ETFDH GRPEL2 LIAS MT-ND4 NDUFA2 THEM4
Column: Table1.xlsx-GO_geneset-Unnamed_91

Genes (7): ALAS2 ATP5PB CHCHD1 COX6C MT-ND4L NDUFA3 TDRKH
Column: Table1.xlsx-GO_geneset-Unnamed_92

Genes (7): ALDH2 ATP5MC1 COX7A1 COXFA4 MT-ND5 RIPK3 SFXN2
Column: Table1.xlsx-GO_geneset-Unnamed_93

Genes (7): ALDH1B1 ATP5MC2 CLU COX7A2 DEPP1 MTX1 NDUFA5
Column: Table1.xlsx-GO_geneset-Unnamed_94

Genes (6): ATP5MC3 MRPL21 NDUFA1 NDUFA6 SFXN4 TRIM31
Column: Table1.xlsx-GO_geneset-Unnamed_95

Genes (7): ATP5ME COX7B FDX1 LRRK2 NDUFA2 NDUFA7 TPPP
Column: Table1.xlsx-GO_geneset-Unnamed_96

Genes (7): ATP5PF COX7C FDXR HIBADH MRPL52 NDUFA3 NDUFA8
Column: Table1.xlsx-GO_geneset-Unnamed_97

Genes (7): ATP5PO CAPN10 COX8A COXFA4 FECH ISCA2 NDUFA9
Column: Table1.xlsx-GO_geneset-Unnamed_98

Genes (7): FH NDUFA10 NDUFA5 NDUFB11 NUDT6 SDHAF4 SLC25A29
Column: Table1.xlsx-GO_geneset-Unnamed_99

Genes (7): ABCB8 CHCHD3 COX10 FASTKD2 HYKK NDUFA6 NDUFAB1
Column: Table1.xlsx-GO_geneset-Unnamed_100

Genes (7): ACSM2A AKAP10 COX11 DHX30 MCUB NDUFA7 NDUFB1
Column: Table1.xlsx-GO_geneset-Unnamed_101

Genes (7): COX15 DMAC2 EARS2 FOXO3 MRPL3 NDUFA8 NDUFB2
Column: Table1.xlsx-GO_geneset-Unnamed_102

Genes (7): CPOX FOXRED1 MRPL10 MRPS27 NDUFA9 NDUFB3 POLG2
Column: Table1.xlsx-GO_geneset-Unnamed_103

Genes (7): CA5B CPS1 DNAJC11 MIEF2 NDUFA10 NDUFB4 PMPCA
Column: Table1.xlsx-GO_geneset-Unnamed_104

Genes (7): AGK COX6B2 CPT1A LARS2 NDUFAB1 NDUFB5 SP140
Column: Table1.xlsx-GO_geneset-Unnamed_105

Genes (7): CPT1B MICOS13 NDUFA12 NDUFB1 NDUFB6 RDH13 SIRT5
Column: Table1.xlsx-GO_geneset-Unnamed_106

Genes (7): COXFA4L2 CPT1C CPT2 FDX2 NDUFB2 NDUFB7 SIRT4
Column: Table1.xlsx-GO_geneset-Unnamed_107

Genes (7): HOGA1 NDUFA11 NDUFAF6 NDUFB3 NDUFB8 SIRT3 WDR93
Column: Table1.xlsx-GO_geneset-Unnamed_108

Genes (7): BCS1L CNP LETM2 MLYCD NDUFB4 NDUFB9 PNKP
Column: Table1.xlsx-GO_geneset-Unnamed_109

Genes (7): CNR1 CRAT MTFR2 NDUFB10 NDUFB5 SDHA TDRD7
Column: Table1.xlsx-GO_geneset-Unnamed_110

Genes (7): ATF2 HARS2 NAXE NDUFB6 NDUFC1 PARK7 SDHB
Column: Table1.xlsx-GO_geneset-Unnamed_111

Genes (7): APOOL ETHE1 GPN1 MRPL55 NDUFB7 NDUFC2 SDHC
Column: Table1.xlsx-GO_geneset-Unnamed_112

Genes (7): FUNDC1 ISCU MTERF4 NDUFB8 NDUFS1 PHB2 SDHD
Column: Table1.xlsx-GO_geneset-Unnamed_113

Genes (7): ACOT7 BRI3BP DNAJC19 FPGS NDUFB9 NDUFS2 SNCA
Column: Table1.xlsx-GO_geneset-Unnamed_114

Genes (7): ARL2BP CHCHD4 NDUFB10 NDUFS3 ROMO1 SPG7 TUSC2
Column: Table1.xlsx-GO_geneset-Unnamed_115

Genes (7): AZIN2 NDUFC1 NDUFV1 PDSS1 SLC25A10 TAMM41 UQCRB
Column: Table1.xlsx-GO_geneset-Unnamed_116

Genes (7): ACOT9 NDUFC2 NDUFS4 SLC25A52 SPATA18 TXNRD3 UQCRC1
Column: Table1.xlsx-GO_geneset-Unnamed_117

Genes (7): AIFM3 COX4I1 FXN LACTB NDUFS1 NDUFS5 UQCRC2
Column: Table1.xlsx-GO_geneset-Unnamed_118

Genes (7): COX5B DUSP18 ETFBKMT NDUFS2 NDUFS6 SLC25A25 UQCRFS1
Column: Table1.xlsx-GO_geneset-Unnamed_119

Genes (7): CIDEA GPAT2 NDUFS3 NDUFS8 PRDX5 SLC9B2 UQCRH
Column: Table1.xlsx-GO_geneset-Unnamed_120

Genes (7): CYB5A NADK2 NDUFV1 NDUFV2 PTPMT1 TXN2 UQCC3
Column: Table1.xlsx-GO_geneset-Unnamed_121

Genes (7): APOO COX6A1 MTHFD1L NDUFS4 NDUFV3 SLC25A48 VASN
Column: Table1.xlsx-GO_geneset-Unnamed_122

Genes (7): COX6A2 CYC1 GRPEL1 NDUFS5 NUDT13 OMA1 OPA1
Column: Table1.xlsx-GO_geneset-Unnamed_123

Genes (7): ATP5F1A COX6B1 IMMP2L NDUFS6 PARS2 PRELID2 SLC25A26
Column: Table1.xlsx-GO_geneset-Unnamed_124

Genes (7): ATPSCKMT CHCHD6 CYP1A1 MALSU1 NDUFS8 OXA1L REXO2
Column: Table1.xlsx-GO_geneset-Unnamed_125

Paper: PMC12283725 (part 1 of 2)
